Gene lists read by software from the paper's tables and supplementary files (Rummagene). Names were converted to human gene symbols, whatever the organism studied; row order is not kept.

Genes (14): DENND2B CRYBG1 CD82 ST14 SDCBP IL24 ST13 RECK CDK2AP1 ST18 MMP11 CADM1 KLF6 ST7
Column: 41380_2021_1335_MOESM2_ESM.xlsx-Index-Index_of_Supplementary_Tables_ST1-24
Caption: We utilized a cohort of **1**  Supplementary Tables

Genes (13): BEND4 KCNG2 STAB2 SDCCAG8 LRRIQ3 APBB2 OPRM1 RGMA KDM4A CNIH3 PARVA C18orf32 KCNC1
Column: 41380_2021_1335_MOESM2_ESM.xlsx-ST5-Unnamed_3
Caption: We utilized a cohort of **1**  Supplementary Tables

Genes (10): GOLT1A STS CD274 THSD7B CADM2 DOCK3 ST3GAL3 KDM4A PTPRF CEP57
Column: 41380_2021_1335_MOESM2_ESM.xlsx-ST6-Supplementary_Table_6_Top_10_results_of_gene-based_association_analyses_MAGMA_for_the_GWAS_of_POU; 41380_2021_1335_MOESM2_ESM.xlsx-ST6-Unnamed_9
Caption: We utilized a cohort of **1**  Supplementary Tables

Genes (6): STAG3 CD274 HEMK1 H3C10 MPRIP OIT3
Column: 41380_2021_1335_MOESM2_ESM.xlsx-ST8-Unnamed_1
Caption: We utilized a cohort of **1**  Supplementary Tables

Paper: PMC8562028
